Paper: PMC12663475
Source: Rummagene, which extracts columns of genes from supplementary tables. Genes are given as human symbols even where the study used another organism, and not in the table's order.

Column: 41467_2025_65768_MOESM1_ESM.pdf-5-Name
Genes (13): CCL2 CCL4 CXCL10 CXCL9 GAPDH HSPA8 IL10 IL18 IL6 SIDT2 STING1 VPS4A ZBP1

Column: 41467_2025_65768_MOESM6_ESM.xlsx-Figure_4-Unnamed_1
Genes (9): CCL2 CCL4 CXCL10 CXCL9 IL10 IL18 IL6 STING1 ZBP1

Column: 41467_2025_65768_MOESM6_ESM.xlsx-Supplementary_Figure_4-Unnamed_2
Genes (9): CCL2 CCL4 CXCL10 CXCL9 IL10 IL18 IL6 STING1 ZP4
